Paper: PMC10998410
Gene lists read by software from the paper's tables and supplementary files (Rummagene). Names were converted to human gene symbols, whatever the organism studied; row order is not kept.

Column: 12933_2024_2196_MOESM1_ESM.pdf-0-Unnamed_0
Genes (15): ALDH2, ICAM1, KDM6A, SOD1, IL6, GPX1, KDM6B, UTY, CAT, EZH2, CCL2, ALDH1A1, NOX4, EZH1, SOD2
